Paper: PMC8568300
Source: Rummagene, which extracts columns of genes from supplementary tables. Genes are given as human symbols even where the study used another organism, and not in the table's order.

Column: fonc-11-705059.nxml--Gene_symbol
Caption: promote GBM progression (31). CircRNAs and corresponding signaling pathways in glioma are summarized in **Table 1**  CircRNAs and corresponding signaling pathways in gliomaTRIM14NRASNANGOITGA1MEF2DNEK2MAGT1P38/MAPKBATF3CDR1SIRT1STAT3IGF2BP3ZIC5KIF2A/P13K/AKTCCND2SOX10/NestinHOXB5/JAK2/STAT3LGMNBCL2Wnt/β-cateninTPX2/AKTmTORSMOCPA4Notch1RPN2NFAT5CDK4/AURKARAB3DEphB2SOX9/ITGA5HOXC8IL17RDISL2VEGFASP1/VEGFAMMP2/VEGFASOX13EPB41L5p-AKTPTENETV1ZO-1/occluding/claudin-1FLI1TCF12/PI3K/AKTNOVA2HIF1α
Genes (45): NT5E, ITCH, ASAP1, PTN, SMO, FOXO3, NFIX, POSTN, VCAN, ZFR, ANKRD17, MELK, MMP9, KIF4A, CPA4, U2AF1, SERPINE2, MCL1, CHAF1A, MAPK4, LCN2, USP1, PIP5K1A, PARP4, SCAF11, CLIP2, PCMTD1, ITGA7, EPHB4, EPB41L5, PITX1, ATXN1, VPS18, HIPK3, EZH2, LGMN, CTC1, ATP5F1B, DENND2A, CDK11A, NALCN, DENND4C, ZFAND3, PRKCI, ARF1

Column: fonc-11-705059.nxml--Downstream
Genes (29): RPN2, BCL2, IGF2BP3, MEF2D, STAT3, TRIM14, NFAT5, TPO, MAGT1, FLI1, HOXC8, ITGA1, NEK2, IL17RD, CPA4, SOX13, NRAS, SIRT1, NOVA2, ZIC5, BATF3, VEGFA, RAB3D, LGMN, SMO, ISL2, ETV1, PTEN, CCND2
